Source: Rummagene, which extracts columns of genes from supplementary tables. Genes are given as human symbols even where the study used another organism, and not in the table's order.

Genes (5): C3 C4A C5 C6 C9
Column: 41598_2025_Article_15773.nxml-Table_3-Parameter_2

Paper: PMC12381128
